Gene lists read by software from the paper's tables and supplementary files (Rummagene). Names were converted to human gene symbols, whatever the organism studied; row order is not kept.

Genes (119): ABL1, AKR1B1, ANAPC1, ANAPC7, ANKRD11, ARIH1, ASCL2, ASNSD1, ATF3, ATG5, ATMIN, ATOX1, AURKB, B4GALT2, BAX, BECN1, BMAL2, BUB1, BUB3, CCL7, CCNB1, CCNB2, CCNE2, CCNH, CCNT1, CD44, CDC6, CDC7, CDK1, CDT1, CENPP, CHCHD2, CHEK1, CHEK2, CMC1, COMMD2, COX7C, COXFA4, CSNK1G2, CYB5B, DDIT3, DENND4B, DUSP19, E2F1, E2F4, E4F1, EPG5, ERBB2, ERCC3, ESPL1, FAM110A, HGF, HMGA1, ILF3, KLF4, LAMB1, LRPAP1, LYRM2, MAFK, MAPK11, MED1, MIF, MLX, MMP1, MMP7, MRPS21, MTA2, NAA38, NDUFAF4, NDUFB2, NEK2, OCLN, ORC6, PAIP1, PAIP2B, PAPOLA, PARP1, PCNA, PRC1, PRPF38B, PSKH1, PSMB4, PTMA, RAD21, RAD54B, RECK, RNF20, RPA2, RPL22, RPL23, RPL37, RPS3A, RPS6, RRM2B, RUNX1, S100A4, S100P, SDHAF3, SESN2, SKA1, SKP1, SMUG1, SNU13, SOD1, SPTBN1, ST14, STAT1, STX5, SVIP, SZT2, TBCA, TCF7, TMSB4X, TTF1, TXNL1, ULK1, UQCC5, YY1, ZNF460
Column: mmc1.xlsx-Sheet1-Unnamed_0
Caption: pool of Rluc mRNAs (Figure S1A). Following these guidelines, we cloned 135 human promoters (**Table S1**)  Table S1. Promoters and Barcodes, Related to Figures 1A and S1A

Paper: PMC5388891
